Paper: PMC11850460
Source: Rummagene, which extracts columns of genes from supplementary tables. Genes are given as human symbols even where the study used another organism, and not in the table's order.

Column: 13402_2024_984_MOESM1_ESM.docx-0-Antibody
Genes (13): FAS, CD4, IL7R, CD14, CD69, EGFR, CD8A, CCR7, NCAM1, SELL, PTPRC, CD19, FOXP3
